Source: Rummagene, which extracts columns of genes from supplementary tables. Genes are given as human symbols even where the study used another organism, and not in the table's order.

Genes (1133): A1BG, AACS, ABCA1, ABI3BP, ACAN, ACLY, ACOX2, ACTA2, ACTB, ACTG1, ACTN1, ADCY8, ADM, ADORA2B, AEBP1, AFAP1, AFAP1L1, AFDN, AGPAT2, AHNAK2, AIMP1, AK4, AK6, AKAP12, AKAP8, ALDOA, ALG2, ALKBH5, ALPK1, AMD1, AMN, ANG, ANGPTL4, ANKRA2, ANKRD12, ANKRD28, ANKRD33B, ANKRD37, ANKRD42, ANKRD49, ANXA1, ANXA2, ANXA5, APBA3, APLN, ARF1, ARF4, ARG2, ARHGEF10, ARID3A, ARID5B, ARL1, ARL4C, ARRDC3, ASIP, ASNS, ASPH, ASS1, ATF3, ATF4, ATF5, ATG2A, ATP6V0E1, ATP6V1F, ATRAID, AUH, AVIL, AVPR1A, B9D2, BAG3, BAIAP2, BBC3, BCAS2, BCAT2, BCKDK, BCL2L12, BCL3, BCOR, BEND5, BET1, BET1L, BHLHE40, BLVRB, BLZF1, BNIP3, BNIP3L, BOD1, BRD4, BRF2, BRI3, BSG, BTF3, BTG1, BTG3, BUD31, C1QTNF1, C1R, C1RL, C1S, C2CD2, CA12, CA3, CA9, CACNB1, CALD1, CALR, CALU, CAMK1, CAMK2N1, CAMLG, CANX, CAST, CAV1, CAV2, CBFB, CCDC107, CCDC136, CCDC174, CCDC181, CCDC28A, CCDC59, CCDC71L, CCNB1IP1, CCNI, CD151, CD44, CD63, CD9, CD99, CDADC1, CDC42EP3, CDHR3, CDK16, CDK20, CDON, CEBPB, CEBPD, CEBPG, CEBPZ, CEP250, CEP57, CFAP36, CFAP44, CFD, CGNL1, CHAC1, CHD1L, CHI3L1, CHI3L2, CHMP2A, CHPF, CHRNA9, CHST2, CHSY1, CIART, CIB1, CIRBP, CISH, CITED2, CITED4, CKMT2, CLDN12, CLEC18B, CLIC1, CLIC4, CLK3, CLN8, CLU, CNBP, CNN2, CNN3, CNOT2, COL11A1, COL15A1, COL5A1, COL5A2, COL6A1, COL6A2, COMMD6, COPS8, COPZ2, COQ8B, COXFA4L2, CP, CRABP2, CREBZF, CRYAB, CRYZ, CSNK1A1, CSRP2, CSTB, CTNNAL1, CTU1, CWC15, CWC25, CXCL14, CXXC5, CYSTM1, DACH1, DAPK3, DBP, DCTN2, DDIT3, DDIT4, DDIT4L, DDR2, DDX27, DDX3Y, DEDD2, DEXI, DHPS, DHRS13, DHRS3, DHX37, DIS3, DMRTA2, DNAH11, DNAJB9, DNAJC25, DNAL4, DNASE2, DNPEP, DOCK7, DOK5, DPCD, DPM1, DRC3, DRC9, DRD2, DSTN, DTX3, DUSP14, DUSP3, DUSP4, DUSP5, DYNC2LI1, DYNLL1, DYNLT3, DYRK3, ECE1, ECM1, EDN1, EDN3, EED, EEF1A1, EEF1A2, EEF1AKMT1, EEF2, EFCAB3, EFEMP1, EFEMP2, EFNA1, EFNA3, EGFR, EGLN1, EGLN3, EHD2, EIF1, EIF2A, EIF2AK3, EIF2S2, EIF3D, EIF3E, EIF4A2, EIF4EBP1, EIF4H, EIF5, ELANE, ELP2, EMILIN1, EMP1, EMP2, EMP3, ENKUR, ENO1, ENO2, ENSA, EPAS1, EPHA3, EPS8L2, ERBIN, ERICH2, ERO1A, ERRFI1, ESD, ESF1, ESPN, ESYT2, EVC2, EXOC3L1, EXOSC5, EYA2, F3, FADD, FADS3, FAF2, FAM114A1, FAM13A, FAM162A, FAM180A, FAM20C, FAM219A, FAM76B, FAS, FASTKD5, FAU, FBLIM1, FBXL13, FBXL8, FBXO17, FBXO34, FEM1C, FERMT2, FGF11, FGFR1, FGFRL1, FHL2, FKBP10, FKBP1A, FKBP9, FLCN, FLNA, FLNB, FLNC, FLOT1, FMOD, FN1, FNDC3B, FNIP1, FOSL1, FOSL2, FOXD1, FOXF1, FRMD3, FRMD6, FRZB, FSTL1, FSTL3, FTH1, FTL, FUNDC2, FZD3, FZD7, GADD45A, GADD45B, GADD45GIP1, GALNT18, GALR1, GAN, GAP43, GAPDH, GAS6, GBE1, GDF15, GEMIN7, GFPT2, GID8, GLI3, GLIPR1, GLIS3, GLRX, GLUL, GNAS, GNG5, GNS, GOLPH3L, GOLT1B, GPAT4, GPC1, GPER1, GPI, GPR146, GPRC5A, GPX3, GPX4, GPX8, GRB10, GSE1, GSPT2, GTPBP2, GYS1, HAPLN3, HAX1, HBP1, HDHD3, HEBP2, HELZ2, HEMK1, HERPUD1, HIC1, HILPDA, HIVEP2, HK2, HMGCL, HMGXB4, HNRNPC, HOMER3, HOXA4, HOXB4, HOXC10, HS3ST3A1, HS3ST3B1, HSBP1L1, HSD17B14, HSD3B7, HSF4, HSP90AA1, HSP90B1, HSPA5, HSPA9, HSPB1, HSPB7, ID2, IDS, IER5L, IFITM3, IFRD1, IFT57, IGF2, IGF2BP2, IGFBP2, IGFBP3, IGFBP5, IKBIP, IL1RAP, IL26, ILK, IMMP2L, IMP3, IMPDH2, INAFM1, ING2, INHA, INHBB, INHBC, INSIG2, IRF2BP1, IRF2BPL, IRS2, ISG20, ITGA3, ITGA5, ITGB3BP, ITPR1, JMJD6, JRKL, JUN, KBTBD11, KBTBD2, KCNIP4, KCNN1, KCTD11, KDELR1, KDELR2, KDM3A, KDM5B, KDM7A, KDSR, KHNYN, KIF5A, KISS1R, KLF5, KLF6, KLHL21, KRABD3, KXD1, KYAT3, L1CAM, LAMA5, LAMB2, LAMTOR3, LAMTOR5, LAPTM4A, LDHA, LGALS1, LGALS3, LIPT1, LMAN1, LMNA, LNPK, LONP1, LONRF1, LOX, LOXL2, LOXL3, LRIF1, LRP2BP, LRRN4CL, MAF, MAFB, MAFF, MALSU1, MAP1LC3B2, MAP2K1, MAP3K7CL, MAPK1IP1L, MCHR1, MCRIP2, MCUB, MDM2, ME1, MED10, MED17, MED6, MEF2A, METTL18, METTL26, MGAM, MGAM2, MGP, MICALL2, MIF, MIGA1, MIMS1, MKNK2, MMP17, MNMIP1, MORF4L2, MPHOSPH8, MPI, MRGBP, MRM2, MRM3, MRPL40, MRPL54, MRPS2, MRPS30, MRPS6, MT-ND5, MT1E, MT1G, MT1M, MT1X, MT2A, MT3, MTCP1, MTHFD2, MTMR11, MUC4, MXI1, MXRA7, MYADM, MYDGF, MYL6, MYL9, MYOF, MYRFL, N4BP2L2, NAB2, NACA, NAMPT, NAXD, NDRG1, NDUFA5, NECTIN2, NEDD4L, NEFL, NEU1, NFATC1, NFATC4, NFIL3, NFKBIA, NFKBIL1, NGLY1, NIM1K, NKAP, NKX2-5, NNMT, NOB1, NOG, NOL3, NOTCH3, NPAS2, NPHP1, NPHP3, NPM1, NPPC, NPTX1, NR1D1, NR1H2, NR2E1, NR2F6, NRN1, NSMCE3, NT5C3A, NTAN1, NUCB1, NUCB2, NUMA1, NUMBL, NUP107, NUP58, NUPR1, NXPH4, NXT1, OAZ1, OBSCN, OBSL1, OCEL1, OCIAD2, OFD1, OLFM1, OS9, OSCP1, OSER1, OSGIN1, OSMR, OSTC, OXSR1, P2RY1, P4HA1, P4HA2, P4HB, PAM, PANX1, PAPOLA, PARVB, PCGF1, PCID2, PCK2, PCNP, PCNX4, PCOLCE, PCOLCE2, PCSK1, PDCD5, PDCD7, PDE10A, PDE2A, PDE3A, PDE4C, PDIA3, PDIA6, PDK1, PDK3, PDLIM2, PDLIM3, PDPN, PELO, PER2, PERP, PEX11A, PFKFB4, PFKP, PGAM1, PGF, PGK1, PGM2L1, PGM3, PGRMC2, PHF1, PHKA1, PHKA2, PHLDA2, PHLDA3, PICALM, PIGH, PIP4K2C, PJA2, PKD1, PKIB, PKM, PLEKHA4, PLOD1, PLOD2, PLOD3, PLP2, PLXNA1, PMM1, PMP22, PNISR, PNPLA8, PNRC1, POFUT2, POFUT4, POLH, POLI, POLR1D, POLR2C, POLRMT, POM121C, POU3F1, PPFIA4, PPIB, PPIL3, PPIL6, PPL, PPME1, PPP1R11, PPP1R13L, PPP1R15A, PPP1R16A, PPP1R2, PPP1R3B, PPP1R3C, PPP2R5B, PRDM16, PRDX4, PRELID2, PRKAA2, PRKAB2, PRKCE, PROM1, PRPF3, PRSS23, PRSS35, PRTN3, PSMD8, PSORS1C1, PSPH, PTGES3, PTGR1, PTHLH, PTPA, PTPRF, PTPRN, PTX3, PXN, PYGL, RAB11FIP5, RAB1A, RAB32, RAB40C, RACK1, RAD23A, RALBP1, RAP1GAP2, RAP2B, RAPGEF1, RARA, RARRES2, RASD1, RASSF3, RBFOX3, RBM22, RBM39, RBM7, RBPMS, RCC1L, RCN1, RCN3, RDH10, RELA, REST, REXO2, RFX2, RGS2, RHBDF1, RHOC, RIMKLA, RIN1, RLF, RMP64, RND3, RNF114, RNF144A, RNF187, RNF24, RNF6, RNF7, RNMT, RP9, RPF2, RPL10, RPL11, RPL12, RPL13, RPL13A, RPL14, RPL18, RPL18A, RPL19, RPL21, RPL22, RPL23, RPL24, RPL26, RPL27, RPL27A, RPL28, RPL29, RPL3, RPL30, RPL31, RPL32, RPL34, RPL35A, RPL36, RPL36AL, RPL37A, RPL4, RPL41, RPL5, RPL6, RPL7, RPL7A, RPL8, RPL9, RPLP0, RPLP1, RPLP2, RPS11, RPS12, RPS13, RPS14, RPS15, RPS15A, RPS16, RPS17, RPS18, RPS19, RPS19BP1, RPS20, RPS23, RPS25, RPS27, RPS27A, RPS27L, RPS28, RPS3, RPS3A, RPS4X, RPS5, RPS7, RPS8, RPS9, RRAGC, RRAS, RRBP1, RSBN1, RSL1D1, RSL24D1, RSPH3, RXRA, S100A10, S100A11, S100A16, S100A6, S1PR2, S1PR3, SAP30, SARAF, SAT2, SAXO6, SBDS, SCARB1, SCG2, SCNN1B, SDC2, SDC4, SDCBP2, SDK2, SEC24D, SEC31A, SEC61G, SEMA3E, SEMA5B, SEPHS2, SERPINE1, SERPINH1, SERTAD1, SESN2, SFXN3, SH3BGR, SH3BGRL3, SH3BP2, SHMT2, SIAH2, SIKE1, SIM2, SIVA1, SIX5, SLC10A3, SLC15A4, SLC16A1, SLC16A3, SLC1A5, SLC25A37, SLC25A4, SLC29A4, SLC2A1, SLC2A3, SLC33A1, SLC35E1, SLC35E3, SLC36A4, SLC38A6, SLC39A1, SLC39A14, SLC39A8, SLC3A2, SLC4A3, SLC5A3, SLC6A6, SLC6A8, SLC75A1, SLC7A11, SLC7A5, SLCO4A1, SLN, SLPI, SLU7, SMAGP, SMARCD3, SMIM10, SMIM3, SMIM7, SMOC2, SMS, SNAPC1, SNAPC2, SNCB, SNED1, SNRPA1, SNRPD2, SNX18, SNX33, SOCS2, SOCS3, SOD1, SOD2, SOD3, SORCS3, SOX15, SPACA9, SPAG4, SPARCL1, SPATA17, SPATA2L, SPICE1, SPNS2, SPOCD1, SPOCK2, SPRY1, SPRYD7, SPTY2D1, SQSTM1, SRP54, SRPRA, SRPX, SSR2, SSR3, ST13, STAC2, STAC3, STAP2, STAT3, STC1, STC2, STEAP3, STK32B, SULF2, SV2C, SYCP2L, SYDE1, SYF2, SYNPO, SYPL1, SYS1, SYTL2, SYVN1, TAF1D, TAF7, TAF9, TAGLN, TAGLN2, TANC2, TBC1D30, TBL2, TBX15, TCAF2, TCEA1, TCEA3, TCEAL9, TCF7L1, TCTN2, TECR, TENM3, TET1, TFPI, TFR2, TGDS, TGFB1I1, TGFBR3, TGFBR3L, TGIF1, TGM2, THAP3, THAP8, TIMM44, TIMM9, TIMP1, TIMP3, TIMP4, TM2D3, TM4SF1, TM9SF1, TMED1, TMED2, TMED4, TMED9, TMEM116, TMEM158, TMEM205, TMEM263, TMEM267, TMEM38A, TMEM39A, TMEM41B, TMEM43, TMEM45A, TMEM47, TMEM91, TMSB10, TNC, TNFRSF12A, TNFRSF1A, TNIP1, TNXB, TOMM20, TOMM7, TPI1, TPM4, TPPP3, TPST2, TPT1, TRADD, TRAPPC2B, TREM1, TRIB1, TRIB3, TRIM4, TRIM5, TRIM52, TRIM56, TRIO, TRIP10, TRIP6, TRMT112, TSEN34, TSHZ3, TSKU, TSLIG3C, TSPAN10, TSPAN8, TSPYL2, TTC21A, TUBA1C, TUBA4A, TUBB6, TUBE1, TWIST1, TWIST2, TXN, TXNDC12, TXNIP, U2AF1L4, UAP1, UBA52, UBC, UBE2B, UBE2D3, UFM1, UMAD1, UPP1, USE1, USP36, USPL1, UTP3, VDAC1, VDAC2, VEGFA, VGF, VIM, VKORC1, VLDLR, VOPP1, WDR1, WDR45B, WDR54, WDR83OS, WEE1, WSB1, XAB2, XBP1, XPOT, XRRA1, YAP1, YBX3, YIPF2, YIPF5, YWHAH, ZBED8L, ZBTB21, ZBTB25, ZBTB42, ZC3H6, ZCCHC9, ZFAND2A, ZFP36L1, ZNF12, ZNF160, ZNF181, ZNF224, ZNF226, ZNF230, ZNF292, ZNF350, ZNF395, ZNF404, ZNF408, ZNF419, ZNF470, ZNF471, ZNF503, ZNF521, ZNF524, ZNF526, ZNF548, ZNF576, ZNF581, ZNF583, ZNF584, ZNF654, ZNF701, ZNF766, ZNF773, ZNF791, ZNF830, ZNF880, ZNHIT2, ZSCAN18, ZYX
Column: Table2.xlsx-Supplementary_Table_7-scRNA-MES2-DEGs-Up

Genes (97): A2M, ADAM10, ADAM17, ADAM9, ALCAM, ANOS1, ANXA1, APOC1, APOC2, APOE, APP, ARF1, ARF6, BCAN, BSG, C1QB, C3, CALM1, CALM3, CALR, CCL5, CD14, CD47, CD99, CIRBP, CKLF, CXCL8, F13A1, FABP5, FAM3C, FARP2, FN1, GNAI2, GPI, GRN, GSTP1, HBEGF, HLA-A, HMGB1, ICAM1, IGF1, IL1RAPL1, ITGAV, ITGB2, JAM2, LGALS1, LGALS3BP, LGALS9, LMAN1, LPL, LRPAP1, LTB, MAML2, MFNG, MIF, MMP2, NAMPT, NCAM1, NRXN1, OSM, PDGFB, PKM, PLAU, PLTP, PSAP, PSEN1, PTDSS1, PTN, PTPN6, RTN4, S100A4, S100A8, S100A9, SEMA4D, SERPINA1, SERPINE1, SERPING1, SIRPA, SPARC, SPP1, SPTAN1, ST6GAL1, TGFB1, TGS1, THBS1, TIMP1, TIMP2, TNF, TNFSF10, TNFSF12, TNFSF13B, VCAN, VEGFA, VEGFB, VIM, WNT2B, WNT5A
Column: Table2.xlsx-Supplementary_Table_8-ligand_complex

Genes (80): ABCA1, AMFR, ANTXR1, APLP2, C1QBP, CADM1, CAV1, CD44, CD46, CD47, CD63, CD68, CD81, CD82, CD9, CHL1, CXCR4, EGFR, FGFR1, FZD3, GPC1, GPNMB, IGF1R, IGF2R, INSR, ITGAV, ITGB1, ITGB8, JMJD6, LAMP1, LIFR, LINGO1, LPP, LRP1, LRP10, LRP4, LRP6, MCFD2, MRC2, NCAM2, NCSTN, NLGN1, NOTCH2, NOTCH3, NRCAM, NRP1, NRP2, NUCLEOLIN, PILRB, PLXNA1, PLXNB2, PTPRA, PTPRD, PTPRF, PTPRS, PTPRZ1, ROBO1, RXRA, RYK, SCARB1, SDC2, SDC3, SDC4, SIRPA, SLC16A1, SMAP1, SORL1, SORT1, TFRC, THY1, TNFRSF10B, TNFRSF12A, TNFRSF19, TNFRSF1A, TNFRSF21, TRADD, TREM1, TSPAN5, UNC5B, VLDLR
Column: Table2.xlsx-Supplementary_Table_8-receptor_complex

Genes (5): CEBPD, IRF9, NFIL3, RELA, TP53
Column: Table2.xlsx-Supplementary_Table_10-Regulator

Paper: PMC12604987 (part 4 of 4)
